Gene lists read by software from the paper's tables and supplementary files (Rummagene). Names were converted to human gene symbols, whatever the organism studied; row order is not kept.

Genes (140): ARID1B, NFE2L2, FYN, MUTYH, AKT1, FGF19, TGFBR2, APOBEC3B, NRAS, BAP1, NOTCH3, FANCI, AURKA, FOXP1, GEN1, NBN, TSC2, NF2, FLT3, GATA4, AR, PDK1, FANCC, B2M, MYC, BCL2, PDGFRA, AKT2, PARP1, TET1, PDGFRB, MTOR, PDCD1LG2, GATA1, NOTCH4, MYCN, ALOX12B, ABL1, PARP2, AXL, ATR, AMER1, NCOR1, NRG1, ABL2, PIAS4, NOTCH1, GATA3, FGFR4, FBXO31, ABCB1, NTRK1, FANCF, APOBEC3A, APC, NUF2, FOXA1, XPO1, SUZ12, BARD1, PDPK1, GATA6, FH, GLI1, PDCD1, NTRK3, FANCD2, AXIN1, NPM1, NKX2-1, FANCG, P2RY8, GNA11, AURKB, VEGFA, FANCA, FGFR3, ADAR, ARID2, PAK1, SRC, TENT5C, ABCG2, FLT4, NT5C2, AXIN2, GNA13, EWSR1, FGFR1, ABRAXAS1, PALB2, EZH2, FANCL, ETV6, ZNF703, ATM, BCL6, NSD1, CCNQ, FAT1, GNAQ, XRCC4, FOXO1, FLCN, ARAF, ARID5B, BCL2L1, BBC3, GNAS, FLT1, PARP3, NOTCH2, STAT5A, PGR, BACH1, TNFRSF14, AKT3, TAP2, SPOP, NF1, ARID1A, BCL2L2, BCL10, PDGFB, BCORL1, GSK3B, TP53, BCR, FANCE, ATRX, MYD88, WT1, NCOA3, GATA2, FBXW7, NTRK2, PBRM1, ALK, BCL2L11, FGFR2
Column: 41392_2024_2063_MOESM1_ESM.docx-7-Gene_list; 41392_2024_2063_MOESM1_ESM.docx-7-Latest_name

Genes (139): PLK2, CD19, CCNE1, CENPA, INSR, PREX2, BMPR1A, JAK3, POLE, HLA-A, TMPRSS2, PIK3R3, BRCA2, TRAF2, BLM, IRF1, CHEK2, RAD50, PLCG2, PIK3CD, BTK, RAF1, CDK8, CHD1, PPP2R1A, HLA-DRB3, RECQL4, POLD1, IRF4, IRF2, INHBA, PIK3C3, RAD51C, IKBKE, HLA-C, CIC, HSP90AA1, RAD51B, CDK4, PIK3R1, PSMB8, IGF2, CLDN18, CD79A, RAD51D, CCND1, JAK2, HOXB13, IDH2, PRKCI, RAD51, PIK3C2B, PMS2, PIK3CA, IL10, CDC42, IGF1R, HLA-B, PPP2R2A, JAK1, PMAIP1, CDKN2A, WWTR1, CD79B, RARA, STAT5B, IRS1, RAC1, IRS2, SYK, BRCA1, CDKN1B, RAD21, HLA-DQA1, HLA-DRB1, CDKN2C, YAP1, ICOSLG, CD44, RAD52, PTCH1, RAD54L, HLA-DRB5, HLA-DPB1, CD274, EMSY, PRKD1, TOP1, IFNG, PTPN11, CCND3, PPM1D, BRIP1, PIK3C2G, CDH1, BRAF, BRD4, HLA-DQB1, TYRO3, CD74, PTEN, KDM5C, IKZF1, CHEK1, XRCC2, ELOC, TET2, PMS1, RASA1, PIK3CB, CBL, HLA-DPA1, CDKN2B, PIM1, CDK6, KDM5A, IDH1, HLA-DRB4, IFNGR2, IGF1, CCND2, HGF, CRKL, CDKN1A, RB1, VHL, HDAC2, IFNGR1, HRAS, PRDM1, HDAC1, BTG1, IL6, PRKDC, KAT6A, PPARG, CALR, CD276, CDK12
Column: 41392_2024_2063_MOESM1_ESM.docx-7-Gene_list_1; 41392_2024_2063_MOESM1_ESM.docx-7-Latest_name_1

Genes (139): SPEN, ETV4, STAG2, STK11, RPS6KB2, RNF43, DCUN1D1, MAF, ERBB2, SDHD, MDM2, MSH6, MST1, U2AF1, ERCC1, SMAD4, YES1, SOCS1, CTLA4, DNMT3A, SDHA, KMT2A, KMT2B, KEAP1, MSH2, ERCC5, SLX4, TOP2A, SMAD2, ERCC3, SF3B1, RICTOR, ROS1, CTNNB1, EGFL7, SETD2, TERT, MTAP, MITF, ESR1, EPCAM, LATS2, XRCC3, DDR1, KRAS, KDM6A, CSF1R, EGFR, SGK1, SMO, EPAS1, MST1R, MKNK1, ESR2, SETD1A, SRSF2, MET, MEN1, SDHB, KMT2C, EED, SMARCB1, ERAP1, SMAD3, SDHC, ERCC4, MAP2K1, DDX41, DNMT3B, DDR2, EIF1AX, VTCN1, SOX9, REL, KDR, MCL1, RUNX1, EP300, TNFAIP3, ERBB3, LYN, STAG1, MAP2K2, SSTR2, MALT1, XIAP, LATS1, RET, MAP3K1, MED12, DNMT1, EPHA3, MDC1, MAPK1, SOX2, RYBP, MDM4, EPHA5, MPL, COP1, RTEL1, SERPINB4, MSH3, EPHA2, ERCC2, ERG, CSF3R, RIT1, CXCR4, LRP1B, SOS1, KMT2D, RPS6KA4, MLH3, MLH1, DOT1L, TSC1, DICER1, MRE11, TAP1, MAPK3, SMARCA4, DUSP4, DHX15, KLF4, TGFBR1, LMO1, RHOA, RSPO2, KIT, SERPINB3, RPTOR, RHEB, ERRFI1, DNAJB1, SOX17, MAP3K7, ERBB4, MAP2K4
Column: 41392_2024_2063_MOESM1_ESM.docx-7-Gene_list_2; 41392_2024_2063_MOESM1_ESM.docx-7-Latest_name_2

Paper: PMC11647033
